Paper: PMC12674399
Gene lists read by software from the paper's tables and supplementary files (Rummagene). Names were converted to human gene symbols, whatever the organism studied; row order is not kept.

Column: LABT_36_2497915.nxml-Table_3-Genes
Genes (7): FABP4, FASN, LIPE, PLIN1, PNPLA2, SREBF1, UXT
